Paper: PMC13718808
Gene lists read by software from the paper's tables and supplementary files (Rummagene). Names were converted to human gene symbols, whatever the organism studied; row order is not kept.

Column: mmc1.docx-2-Gene
Genes (16): APOE, CLDN2, CREB1, TJP1, GCLC, GPX1, TLR2, RXFP1, NDUFA2, NLRP3, IL6, ITGB1, SOD2, SIRT1, PARP2, CLDN3
